Source: Rummagene, which extracts columns of genes from supplementary tables. Genes are given as human symbols even where the study used another organism, and not in the table's order.

Genes (9): DUSP6 GAPDH GABRA3 NIPBL LATS2 ITGA6 RAB23 CDKN1C TWIST1
Column: 12943_2017_723_MOESM1_ESM.docx-1-Genes_Homo_sapiens

Paper: PMC5659029
